Paper: PMC9307593
Source: Rummagene, which extracts columns of genes from supplementary tables. Genes are given as human symbols even where the study used another organism, and not in the table's order.

Column: 42003_2022_3705_MOESM5_ESM.xlsx-Feuil1-IP_DMEM_GFP
Caption: for NUPR1 to determine its interactome. Flag‐tagged NUPR1 or GFP‐tagged NUPR1 were expressed in MiaPaCa‐**2**  Supplementary Data 2
Genes (271): ACIN1, ACTBL2, ACTC1, ACTN1, ACTN4, ACTR2, ADAR, AFAP1, AGO2, ALYREF, AP2A1, AP2A2, AP2M1, ARHGEF11, ARHGEF17, ARPC3, ARPC5, ARPC5L, ATXN2L, BAIAP2, BCLAF1, BRD2, CALD1, CAPRIN1, CASK, CAV1, CAV2, CAVIN2, CCNY, CDK16, CIT, CSNK1G2, DBN1, DDX21, DDX39B, DDX41, DDX47, DEF6, DEK, DHX30, DHX36, DLAT, DLG1, DLST, DNMT1, DNTTIP2, DOCK7, DSG2, DST, EFR3A, EGFR, EIF2S1, EIF3A, EIF3F, EIF4A2, EIF4A3, EIF5B, ELAVL1, EMP3, EPHA2, EPS8, ERBIN, ERH, ERLIN1, FAM120A, FARP2, FBL, FEM1B, FLNA, FLNB, FLOT1, FLOT2, FMR1, FXR1, FXR2, G3BP1, G3BP2, GAR1, GNA11, GNG12, GOLGA7, GPC1, GPRC5A, GSDMA, GTPBP4, H1-2, H1-5, H2AC12, HDLBP, HEATR1, HEATR3, HMCES, HNRNPD, HNRNPH3, HNRNPM, HNRNPR, HNRNPUL1, HRNR, IGF2BP2, IGF2BP3, INF2, ITPR2, ITPR3, ITPRID2, KDM1A, KEAP1, KHDRBS1, KIAA1671, KIF23, KPNA3, LARP1, LARP4B, LIG3, LRCH3, LRRC59, LUZP1, LYN, MACF1, MACROH2A1, MAT2B, MFGE8, MISP, MKI67, MPRIP, MYO18A, MYO19, MYO1E, MYO5A, MYO6, MYOF, NASP, NF2, NIFK, NME2, NOC2L, NOL10, NOL6, NOLC1, NOP2, NOP56, NUFIP2, NUMA1, NUP160, NUP205, NUP35, NUP98, NUPR1, PABPC4, PACSIN3, PAK1IP1, PALM, PARP1, PCBP3, PDCD11, PI4KA, PKP4, PLD2, PLEC, PLS1, PNN, PPP1R12A, PPP1R18, PPP1R9B, PPP2R5C, PRNP, PRPF19, PRPF4, PRPF6, PRPF8, PRRC2C, PWP2, RAB35, RACGAP1, RANBP2, RCL1, RDX, RPA1, RPL10A, RPL13, RPL13A, RPL15, RPL18A, RPL19, RPL24, RPL26, RPL27, RPL3, RPL31, RPL35A, RPL4, RPL5, RPL6, RPL7, RPL7A, RPL8, RPL9, RPP30, RPS28, RPS6, RPS9, RRAS2, RRP9, RSPRY1, RTCB, S100A8, S100A9, SAFB, SAFB2, SCRIB, SEMA3A, SF3A3, SF3B1, SF3B2, SF3B6, SFPQ, SIPA1L3, SLX9, SMCHD1, SND1, SNRPB, SNRPB2, SNRPD2, SNRPD3, SNX1, SPATS2L, SPECC1, SPECC1L, SPTAN1, SPTBN1, SQSTM1, SRGAP2, SRSF1, SRSF7, SSH2, SUN1, SVIL, SYNCRIP, TBL3, THOC3, THRAP3, TJP1, TMOD3, TOP1, TOP2A, TOP3A, TPR, TPRN, TRA2B, TUBA1A, TWF1, UACA, UBE2O, UBTF, UPF1, USP6NL, UTP14A, UTP4, VRK2, WASF2, WDR1, WDR12, WDR3, WDR45B, WDR75, XRN2, YBX1, YTHDF2, ZC3H14, ZDHHC5, ZFR, ZNF326

Column: 42003_2022_3705_MOESM5_ESM.xlsx-Feuil1-IP_DMEM_GFP_glucose_starvation
Caption: for NUPR1 to determine its interactome. Flag‐tagged NUPR1 or GFP‐tagged NUPR1 were expressed in MiaPaCa‐**2**  Supplementary Data 2
Genes (527): ABCF1, ABCF2, ABCF3, ACBD3, ACIN1, ACTB, ACTBL2, ACTC1, ACTG1, ACTL6A, ACTN1, ACTN4, ACTR2, ACTR3, ADAR, AFAP1, AGK, AGO2, AHNAK, ALYREF, ANXA11, AP2A1, AP2A2, AP2B1, AP2M1, AP3B1, APIP, APOBEC3B, APOBEC3C, ARF6, ARHGEF17, ARPC1A, ARPC1B, ARPC2, ARPC3, ARPC5, ARPC5L, ATP6V1A, ATP6V1B2, ATXN2L, BAIAP2, BOP1, BRAT1, BRD2, C1QBP, CALD1, CALM1, CAMK1, CAPRIN1, CAPZA1, CAPZA2, CASK, CASP8, CAT, CAV1, CAVIN1, CAVIN2, CCDC50, CCNY, CD109, CD44, CD59, CDC5L, CDK2, CDK6, CIT, CLIC1, CLTC, CMTR2, CORO1C, CPSF1, CPSF2, CPSF3, CSNK1G2, CSNK2A1, CSNK2A2, CTBP2, CTH, CWF19L1, DAPK3, DBN1, DDB1, DDX21, DDX39B, DDX41, DDX47, DECR1, DEK, DHX15, DHX30, DHX9, DIAPH1, DLD, DLG1, DLST, DNAJA2, DNAJB11, DNMT1, DOCK7, DSG1, DSG2, DST, DYNLL1, EDC4, EEF1A1, EFHD2, EFR3A, EGFR, EIF2S1, EIF3A, EIF3C, EIF3D, EIF3F, EIF4A3, EIF5B, EIF6, ELAVL1, EMD, EMG1, EMP3, EPB41L2, EPHA2, EPS8, ERCC6L, ERH, ERLIN1, ERO1A, EXOSC9, FAM120A, FAM120B, FARP2, FBL, FLG2, FLII, FLNA, FLNB, FLOT1, FLOT2, FMNL2, FMR1, FN1, FTH1, FTO, FUBP3, FXR1, FXR2, G3BP1, GAR1, GCAT, GCLM, GLG1, GNA11, GNA13, GNAI2, GNAI3, GNAS, GNB1, GNB2, GNG12, GNG5, GNL3, GOLGA7, GPC1, GPRC5A, GSTP1, GTPBP4, H1-2, H1-3, H2AC12, H2BC11, H4C1, HACD3, HADHA, HDLBP, HEATR1, HMCES, HMMR, HNRNPA0, HNRNPA1, HNRNPA2B1, HNRNPA3, HNRNPAB, HNRNPC, HNRNPH3, HNRNPL, HNRNPLL, HNRNPM, HNRNPR, HNRNPUL1, HNRNPUL2, HRNR, HSPBP1, IGF2BP2, IGF2BP3, ILF2, ILF3, IMP3, INF2, INPP5K, ISOC2, ITPR2, ITPR3, ITPRID2, JUP, KEAP1, KIAA1671, KIF23, KIF2A, KIF4A, KIRREL1, KPNA1, KPNA2, KPNA3, KPNA4, KPNB1, KRT16, KRT17, KRT18, KRT19, KRT6A, KRT6B, KRT74, KRT78, KRT8, KRT80, KRT9, LARP1, LARP4B, LAS1L, LGALS8, LIG3, LIMA1, LMNB1, LMNB2, LRRC59, LSM14A, LUZP1, LYN, MACF1, MAGOHB, MATR3, MELTF, MFAP1, MFGE8, MISP, MKI67, MPHOSPH10, MPRIP, MSH6, MSN, MYADM, MYH10, MYL12A, MYO18A, MYO1C, MYO5A, MYO6, MYOF, NAT10, NCAPG, NCBP1, NF2, NFKB2, NIFK, NIP7, NOC2L, NOC4L, NOL10, NOL11, NOL6, NOLC1, NONO, NOP2, NOP56, NOP58, NOS1AP, NQO1, NRDC, NSF, NT5E, NTMT1, NTPCR, NUFIP2, NUMA1, NUP107, NUP133, NUP160, NUP205, NUP214, NUP35, NUP85, NUP88, NUP98, NUPR1, OGDH, OSBPL3, OTUB1, PACSIN3, PAK1IP1, PALM, PARP1, PCBP3, PDCD11, PELP1, PFKM, PGAM5, PHLDB2, PI4KA, PKP3, PLD2, PLEC, PLS1, PLS3, POLDIP3, POLR1A, POLR1C, POLR2B, PPME1, PPP1CA, PPP1R12A, PPP1R18, PPP1R9B, PPP4R1, PPP6R3, PRKDC, PRNP, PRPF19, PRPF4, PRPF6, PRPF8, PRPS2, PRRC2C, PSIP1, PSMC5, PTGES3, PUF60, PWP2, PYGM, RAB34, RAB35, RAC1, RACGAP1, RAE1, RALY, RANBP2, RANGAP1, RAP2B, RBBP7, RBM10, RBM14, RBM17, RBM25, RBM4, RBM8A, RBMX, RCC1, RCL1, RDX, RFC2, RHOT2, RIF1, RP2, RPA1, RPA2, RPL10A, RPL13, RPL13A, RPL15, RPL18, RPL19, RPL23, RPL24, RPL27, RPL3, RPL37A, RPL38, RPL4, RPL5, RPL6, RPL7, RPL7A, RPL8, RPP30, RPS10, RPS12, RPS17, RPS2, RPS25, RPS4X, RPS8, RPS9, RRAGC, RRAS2, RRP7A, RRP9, RSPRY1, RTCA, RUVBL1, S100A8, SAFB, SAFB2, SAP18, SART1, SCRIB, SEC23B, SEH1L, SF3A1, SF3A3, SF3B1, SF3B2, SF3B3, SF3B6, SFPQ, SH3KBP1, SIPA1L3, SLC25A1, SLC25A13, SLC25A6, SLK, SMAP1, SMARCA1, SMARCA5, SMCHD1, SMU1, SNAP23, SNRNP200, SNRNP40, SNRPA1, SNRPB, SNRPB2, SNRPD2, SNRPD3, SNRPE, SNTB2, SNU13, SNW1, SPATS2L, SPECC1, SPECC1L, SPOUT1, SPTAN1, SPTBN1, SPTLC1, SQSTM1, SRGAP1, SRGAP2, SRP14, SRP72, SRRM1, SRRM2, SRSF1, SRSF6, SRSF7, SRSF9, SSH2, SSRP1, STAU1, SUN1, SUPT16H, SVIL, SYNCRIP, TAX1BP1, TBL2, TBL3, TGM3, THOC1, THOC3, THOC5, THRAP3, TJP1, TMOD3, TMPO, TOP1, TOP2A, TPM3, TPR, TPRN, TPX2, TRA2A, TRA2B, TRIB3, TRIM5, TSN, TTC7B, TUBA1A, TWF1, U2AF2, UACA, UBE2O, UBLCP1, UBTF, UGGT1, UPF1, URB1, URB2, USP15, UTP14A, UTP15, UTP25, UTP4, UTP6, VDAC2, VDAC3, VIM, VPS35, WDR1, WDR12, WDR3, WDR33, WDR36, WDR43, WDR75, XAB2, XPO1, XPOT, XRCC1, XRCC5, XRCC6, XRN2, YBX1, YES1, ZC3H14, ZC3HAV1, ZDHHC5, ZFR, ZNF207, ZNF326

Column: 42003_2022_3705_MOESM4_ESM.xlsx-Feuil1-IP_DMEM_Flag
Caption: We performed immunoprecipitation for NUPR**1**  Supplementary Data 1
Genes (652): ABCF1, ACIN1, ACLY, ACTB, ACTBL2, ACTC1, ACTG1, ACTN1, ACTN4, ACTR2, ACTR3, ACTR3B, ADAR, AFAP1, AHNAK, AIFM1, ALDH18A1, ALYREF, ANLN, AP2A1, AP2A2, AP2B1, AP2M1, AP2S1, API5, APOBEC3C, ARF3, ARF6, ARHGEF11, ARL6IP4, ARPC1A, ARPC1B, ARPC2, ARPC3, ARPC4, ARPC5, ARPC5L, ARRB2, ATAD3A, ATP6V1A, ATP6V1B2, ATP6V1E1, ATXN2L, AURKB, BAIAP2, BANF1, BAZ1A, BAZ1B, BCLAF1, BRD2, BRIX1, BUB3, BYSL, C1QBP, CAD, CALD1, CALM1, CAPRIN1, CAPZA1, CAPZA2, CAPZB, CASK, CAV1, CAV2, CAVIN1, CAVIN2, CBX1, CBX3, CBX5, CCDC50, CCDC86, CCNY, CD109, CD44, CD59, CDC40, CDC42, CDC5L, CDC73, CDK1, CDK11A, CDK6, CDK9, CFAP20, CFL2, CGAS, CIT, CLIC1, CLINT1, CLTC, CNOT12, CNP, COLGALT1, COPA, CORO1C, CPSF1, CPSF3, CRTAP, CSNK1A1, CSNK1G1, CSNK1G3, CSNK2A1, CSNK2A2, CSNK2B, CSTF1, CSTF2, CSTF3, CTBP1, CTBP2, CTDSPL2, CTNNBL1, CTNND1, CTR9, CTSA, CTTN, CWC22, CWC27, DAPK3, DAZAP1, DBN1, DDB1, DDX1, DDX17, DDX18, DDX21, DDX23, DDX39A, DDX39B, DDX3X, DDX42, DDX46, DDX47, DDX5, DDX6, DECR1, DEK, DHX15, DHX30, DHX9, DKC1, DLD, DLG1, DLST, DNAJA2, DNAJB6, DNAJB7, DNTTIP2, DOCK7, DSG2, DST, DYNLL1, DYNLL2, EBNA1BP2, EED, EFHD2, EFR3A, EFTUD2, EGFR, EIF1AX, EIF2AK2, EIF2S1, EIF2S2, EIF2S3, EIF3A, EIF3C, EIF3D, EIF3E, EIF4A1, EIF4A2, EIF4A3, EIF4G1, EIF5B, EIF6, ELAVL1, EMG1, EMP3, EPB41L2, EPHA2, EPS8, ERBIN, ERCC3, ERLIN2, EZR, F2, F5, FARP1, FBL, FLG2, FLII, FLNA, FLNB, FLOT1, FLOT2, FMNL2, FMR1, FUS, FXR1, FXR2, GAR1, GART, GIPC1, GJC1, GLB1, GNA11, GNAI2, GNAI3, GNAS, GNB1, GNB2, GNG12, GNG5, GOLGA7, GPC1, GPRC5A, GRWD1, GSN, GTF2H2, GTPBP4, H1-0, H1-2, H1-3, H1-4, H1-5, H2AC12, H2AC21, H2AC6, H2AZ1, H2BC11, H2BC12, H3C1, H4C1, HADHA, HADHB, HDAC1, HDAC2, HDGFL2, HEATR1, HIP1, HNRNPA0, HNRNPA1, HNRNPA2B1, HNRNPA3, HNRNPAB, HNRNPC, HNRNPDL, HNRNPF, HNRNPH1, HNRNPH2, HNRNPH3, HNRNPL, HNRNPM, HNRNPR, HNRNPUL1, HNRNPUL2, HP1BP3, IK, ILF3, IMMT, IMPDH2, INF2, IQGAP1, IST1, ITPR3, ITPRID2, IWS1, KAT7, KDM2A, KIAA1671, KIF14, KIF21B, KIF22, KIF23, KIF2A, KIF4A, KIF5C, KIRREL1, KPNA1, KPNA2, KPNA3, KPNA4, KPNA6, KRT12, KRT18, KRT19, KRT38, KRT6A, KRT8, KRT80, LASP1, LGALS8, LIG3, LIMA1, LMNA, LMNB1, LMNB2, LRRFIP1, LRWD1, LSM2, LSM6, LSM7, LSM8, LUZP1, LYAR, LYN, MACF1, MACROH2A1, MACROH2A2, MAGOHB, MAK16, MATR3, MCM3, MCM5, MDC1, MELTF, MEN1, METAP1, MFAP1, MFGE8, MISP, MITD1, MKI67, MPRIP, MRM3, MRTO4, MSH2, MSH3, MSN, MTREX, MYADM, MYBBP1A, MYH10, MYH9, MYL12A, MYL6, MYO18A, MYO1C, MYO5A, MYO6, MYOF, NACA, NAT10, NCBP1, NCBP3, NES, NF2, NFYC, NHEJ1, NHP2, NIP7, NMNAT1, NOC2L, NOL11, NOLC1, NONO, NOP2, NOP56, NOP58, NOS1AP, NOSIP, NPM1, NSA2, NSF, NSUN2, NT5E, NUFIP2, NUMA1, NUP107, NUP133, NUP155, NUP160, NUP188, NUP205, NUP214, NUP35, NUP37, NUP43, NUP54, NUP58, NUP62, NUP85, NUP88, NUP93, NUP98, NVL, OGDH, ORC3, ORC5, P3H1, PA2G4, PABPC1, PACSIN3, PAF1, PAK1IP1, PALM, PARP1, PCBP2, PCBP3, PCID2, PCM1, PCNA, PDHA1, PDS5B, PES1, PFKFB3, PFKL, PGAM5, PHF5A, PHF6, PHLDB2, PI4KA, PIK3C2A, PLD2, PLEC, PLOD1, PLOD3, PLRG1, PLS1, PLS3, PML, PNKP, PNN, POLB, POLDIP3, POLR1A, POLR1B, POLR1C, POLR1F, POLR2E, POLR2H, POTEE, POTEJ, PPIB, PPIG, PPIH, PPM1B, PPP1CA, PPP1CB, PPP1CC, PPP1R12A, PPP1R18, PPP1R8, PPP1R9B, PPWD1, PRC1, PRKDC, PRNP, PRP4K, PRPF19, PRPF3, PRPF38A, PRPF4, PRPF40A, PRPF6, PRPF8, PRPS2, PSMB1, PSMC3, PSMC4, PSMC5, PSMD13, PSMD4, PWP1, RACGAP1, RACK1, RAE1, RALY, RAN, RANBP2, RANGAP1, RAP2B, RBBP4, RBBP7, RBM10, RBM12B, RBM14, RBM15, RBM25, RBM4, RBM8A, RBMX, RCC1, RCC2, RDX, RECQL, RFC2, RFC5, RFLNB, RNASEH1, RNH1, RNPS1, RP2, RPA1, RPA2, RPA3, RPL5, RPRD1B, RPS17, RPS23, RPS27A, RPSA, RRAGC, RRP1, RRP1B, RRP9, RSL1D1, RSPRY1, RTCB, RUVBL1, RUVBL2, SAFB, SAFB2, SAP18, SARNP, SART1, SCRIB, SDCBP, SEC13, SEH1L, SERPINC1, SF1, SF3B1, SF3B4, SF3B6, SFPQ, SH3BGRL3, SIPA1L3, SKP1, SLC25A6, SMARCA1, SMARCA5, SMC3, SMCHD1, SMU1, SND1, SNRNP200, SNRNP40, SNRNP70, SNRPA, SNRPB, SNRPB2, SNRPC, SNRPD1, SNRPD3, SNRPE, SNRPF, SNTB2, SNU13, SPECC1, SPECC1L, SPTAN1, SPTBN1, SQSTM1, SRGAP2, SRP14, SRP9, SRPK1, SRRM1, SRRM2, SRRT, SRSF1, SRSF10, SRSF11, SRSF4, SRSF5, SRSF6, SRSF7, SRSF9, SSBP1, SSH2, STRAP, SUMO1, SUMO2, SUPT16H, SUPT5H, SVIL, TBL3, TCERG1, TFAM, TFCP2, TFPI, TFRC, TGM2, THOC1, THOC2, THOC3, THOC5, THRAP3, TIAL1, TJP1, TMOD3, TMPO, TOP1, TOP2A, TOP2B, TPR, TPRN, TRA2A, TRA2B, TRIM25, TRIM28, TRIP12, TUBB3, TWF1, TWF2, TXNDC5, TXNL1, U2AF1, U2AF2, U2SURP, UACA, UBE2I, UBP1, UBTD1, UBTF, UGGT1, UHRF1, UPF1, USP10, USP39, USP6NL, USP7, UTP15, UTP25, UTP4, UTP6, VASP, VCP, VIM, VRK1, WBP11, WDR1, WDR3, WDR36, WDR43, WDR5, WDR55, WDR75, XRCC1, XRCC5, XRCC6, XRN2, YBX3, YES1, YLPM1, YWHAB, YWHAE, ZC3H18, ZC3HAV1, ZDHHC5, ZFR, ZNF207, ZNF326

Column: 42003_2022_3705_MOESM4_ESM.xlsx-Feuil1-IP_DMEM_Flag_glucose_starvation
Caption: We performed immunoprecipitation for NUPR**1**  Supplementary Data 1
Genes (1144): AARS1, ABCF1, ACAT1, ACIN1, ACLY, ACOT7, ACOT9, ACTB, ACTBL2, ACTC1, ACTG1, ACTN1, ACTN4, ACTR2, ACTR3, ACTR3B, ADAR, ADD1, ADRM1, AFAP1, AGK, AGO2, AHCYL1, AHNAK, AHSG, AIF1L, AIFM1, AIMP2, ALDH18A1, ALDH1A3, ALDOA, ALYREF, ANKRD28, ANKRD50, ANLN, ANXA1, ANXA2, AP2A1, AP2A2, AP2B1, AP2M1, AP2S1, APC, API5, APOBEC3B, APOBEC3C, APOBEC3F, APRT, APTX, AQR, ARCN1, ARF3, ARF4, ARF5, ARF6, ARHGAP11A, ARHGAP21, ARHGEF11, ARHGEF17, ARHGEF2, ARL1, ARL6IP4, ARL8B, ARMC6, ARPC1A, ARPC1B, ARPC2, ARPC3, ARPC4, ARPC5, ARPC5L, ARRB2, ATAD3A, ATAD3B, ATP5F1A, ATP5F1B, ATP6V0A1, ATP6V0D1, ATP6V1A, ATP6V1B2, ATP6V1C1, ATP6V1E1, ATP6V1H, ATXN2, ATXN2L, AURKB, BAIAP2, BANF1, BAZ1B, BCLAF1, BRD2, BRIX1, BUB3, BYSL, BZW2, C1QBP, C1orf226, C8orf33, CACYBP, CAD, CALCOCO2, CALD1, CALM1, CALR, CALU, CAPN2, CAPRIN1, CAPZA1, CAPZA2, CAPZB, CASC3, CASK, CAV1, CAV2, CAVIN1, CAVIN2, CBR1, CBX1, CBX3, CBX5, CCAR1, CCAR2, CCDC50, CCDC86, CCNY, CCNYL1, CCT2, CCT3, CCT4, CCT5, CCT6A, CCT7, CCT8, CD109, CD44, CD55, CD58, CD59, CDC40, CDC42, CDC42BPA, CDC42BPB, CDC5L, CDC73, CDK1, CDK11A, CEP55, CFAP20, CFL1, CFL2, CGAS, CHCHD3, CHD1, CHERP, CHMP4B, CHTOP, CIT, CKAP4, CLIC1, CLIC4, CLINT1, CLTC, CMSS1, CNBP, CNOT1, CNOT12, CNP, COASY, COL18A1, COLGALT1, COPA, COPB1, COPB2, CORO1C, CORO2A, CORO2B, CPNE4, CPSF1, CPSF2, CPSF3, CRISPLD2, CROCC, CRTAP, CSE1L, CSNK1A1, CSNK1G1, CSNK1G2, CSNK1G3, CSNK2A1, CSNK2A2, CSNK2B, CSTF1, CSTF2, CSTF3, CTBP1, CTBP2, CTNNBL1, CTNND1, CTPS1, CTR9, CTSA, CTTN, CWC15, CWC22, CWC27, CYBRD1, DAPK3, DARS1, DAZAP1, DBN1, DBNL, DCP1A, DDB1, DDX1, DDX17, DDX18, DDX19A, DDX21, DDX23, DDX39A, DDX39B, DDX3X, DDX41, DDX42, DDX47, DDX5, DDX6, DECR1, DECR2, DEK, DERA, DES, DHX15, DHX29, DHX30, DHX38, DHX8, DHX9, DIXDC1, DKC1, DLD, DLG1, DLST, DNAJA1, DNAJA2, DNAJA3, DNAJB1, DNAJB6, DNAJB7, DNAJC8, DNM2, DNTTIP2, DOCK7, DPYSL2, DSG2, DST, DSTN, DYNC1H1, DYNLL1, DYNLL2, EBNA1BP2, EDC3, EDC4, EED, EEF1A1, EEF1A2, EEF1G, EEF2, EEPD1, EFHD2, EFR3A, EFTUD2, EGFR, EHD1, EIF2AK2, EIF2S1, EIF2S2, EIF2S3, EIF3A, EIF3B, EIF3C, EIF3D, EIF3E, EIF3F, EIF3G, EIF3H, EIF3I, EIF3L, EIF3M, EIF4A1, EIF4A2, EIF4A3, EIF4E, EIF4G1, EIF4G2, EIF5A2, EIF5B, EIF6, ELAVL1, EMD, EMG1, EML6, EMP3, ENO1, EPB41, EPB41L2, EPHA2, EPN2, EPRS1, EPS15, EPS15L1, EPS8, ERBIN, ERCC3, ERH, ERLIN1, EWSR1, EZR, F2, F5, FAF2, FAM120A, FARP1, FARP2, FASN, FAU, FBL, FKBP4, FLG2, FLII, FLNA, FLNB, FLOT1, FLOT2, FMNL2, FMR1, FN1, FRYL, FTH1, FUBP3, FUS, FXR1, FXR2, G3BP1, G3BP2, GABARAPL2, GAPDH, GAR1, GART, GCLM, GCN1, GEMIN4, GEMIN5, GIPC1, GJC1, GLB1, GLG1, GLUD1, GMPS, GNA11, GNAI2, GNAI3, GNAL, GNAS, GNB1, GNB2, GNG12, GNG5, GNL2, GNL3, GOLGA7, GPC1, GPRC5A, GRSF1, GRWD1, GSN, GTF2H2, GTF2H4, GTF2I, GTPBP4, H1-0, H1-2, H1-3, H1-4, H1-5, H2AC12, H2AC6, H2AZ1, H2BC11, H2BC12, H3C1, H4C1, HADHA, HADHB, HBA1, HCFC1, HDAC1, HDAC2, HDGFL2, HDLBP, HEATR1, HELZ, HIP1, HLTF, HMCES, HNRNPA0, HNRNPA1, HNRNPA2B1, HNRNPA3, HNRNPAB, HNRNPC, HNRNPD, HNRNPDL, HNRNPF, HNRNPH1, HNRNPH2, HNRNPH3, HNRNPK, HNRNPL, HNRNPLL, HNRNPM, HNRNPR, HNRNPU, HNRNPUL1, HNRNPUL2, HP1BP3, HSD17B11, HSP90AA1, HSP90AB1, HSP90B1, HSPA4, HSPB1, HSPBP1, HSPD1, HSPH1, HTRA1, IARS1, IGF2BP2, IGF2BP3, IK, ILF2, ILF3, IMMT, IMPDH2, INF2, IPO4, IPO7, IQGAP1, IQGAP3, IST1, ITIH2, ITPR2, ITPR3, ITPRID2, IWS1, JUP, KAT7, KDM1A, KEAP1, KHDRBS1, KHSRP, KIAA1671, KIDINS220, KIF14, KIF20A, KIF21B, KIF22, KIF23, KIF2A, KIF2C, KIF4A, KIF5B, KIF5C, KIRREL1, KPLCE, KPNA1, KPNA2, KPNA3, KPNA4, KPNA6, KPNB1, KRT18, KRT19, KRT38, KRT6A, KRT74, KRT79, KRT8, KRT80, LACTB, LAMTOR3, LARP1, LARS1, LASP1, LEO1, LGALS8, LIG3, LIG4, LIMA1, LLGL1, LMNA, LMNB1, LMNB2, LRCH3, LRRC59, LRRFIP1, LRWD1, LSM12, LSM2, LSM3, LSM6, LSM7, LSM8, LTV1, LUC7L3, LUZP1, LYAR, LYN, LZTS2, MACF1, MACROH2A1, MAD2L1, MAGOH, MAGOHB, MAK16, MAP4, MAPK1, MAT2A, MATR3, MBNL1, MCM3, MCM4, MCM5, MCM7, MDC1, MELTF, MEN1, METAP1, MFAP1, MFGE8, MISP, MITD1, MKI67, MPRIP, MRM3, MRTO4, MSH2, MSH3, MSN, MTHFD1, MTHFD2, MTPAP, MTREX, MVP, MYADM, MYBBP1A, MYH10, MYH9, MYL12A, MYL6, MYO10, MYO18A, MYO1B, MYO1C, MYO1D, MYO1E, MYO5A, MYO6, MYO9B, MYOF, NACA, NAP1L4, NAPA, NARS1, NAT10, NBR1, NCAPG, NCBP1, NCBP3, NCOA4, NEDD4L, NES, NEXN, NF2, NFIC, NHEJ1, NHP2, NIFK, NIP7, NOC2L, NOL11, NOLC1, NONO, NOP10, NOP2, NOP56, NOP58, NOS1AP, NOSIP, NPM1, NQO1, NSF, NSUN2, NT5E, NUDT21, NUFIP2, NUMA1, NUMB, NUP107, NUP133, NUP155, NUP160, NUP188, NUP205, NUP214, NUP35, NUP37, NUP43, NUP54, NUP58, NUP62, NUP85, NUP88, NUP93, NUP98, NVL, NXF1, OAT, OGDH, OGT, OLA1, ORC3, ORC5, OSBPL8, OTUB1, P3H1, P4HB, PA2G4, PABPC1, PABPC4, PABPN1, PACSIN3, PAF1, PAIP1, PALM, PARP1, PARP2, PCBP1, PCBP2, PCBP3, PCID2, PCM1, PCNA, PCNP, PDCD6IP, PDE8A, PDLIM7, PDS5B, PES1, PFKFB3, PFKL, PFKM, PFKP, PFN1, PFN2, PGAM2, PGAM5, PGD, PGK1, PHF5A, PHF6, PHGDH, PHLDB2, PI4KA, PICALM, PIK3C2A, PIP5K1A, PKM, PKP2, PKP3, PKP4, PLAU, PLAUR, PLCD3, PLD2, PLEC, PLEKHG3, PLOD1, PLOD3, PLRG1, PLS1, PLS3, PML, PNKP, PNN, PNO1, PODXL, POLB, POLDIP3, POLR1A, POLR1B, POLR1C, POLR1F, POLR2B, POLR2E, POLR2H, POTEE, POTEJ, PPA1, PPAN, PPIA, PPIB, PPIG, PPIH, PPM1B, PPP1CA, PPP1CB, PPP1CC, PPP1R10, PPP1R12A, PPP1R12B, PPP1R18, PPP1R8, PPP1R9A, PPP1R9B, PPP2R1A, PPP2R5C, PPP3CC, PPP6C, PPWD1, PRC1, PRDX3, PRDX6, PRKAR1A, PRKDC, PRKRA, PRMT1, PRNP, PRP4K, PRPF19, PRPF3, PRPF31, PRPF38A, PRPF4, PRPF40A, PRPF6, PRPF8, PRPS1, PRPS2, PRRC2A, PRRC2C, PSMA3, PSMA4, PSMA5, PSMA6, PSMB4, PSMC1, PSMC2, PSMC3, PSMC4, PSMD12, PSMD13, PSMD2, PSMD4, PSMD6, PSMD7, PSMD8, PTBP1, PTBP3, PTGES3, PTX3, PUF60, PUM1, PURA, PURB, PWP1, PYGB, RAB10, RAB27B, RAB35, RAB5C, RAB7A, RAC1, RACGAP1, RACK1, RAE1, RALA, RALB, RALY, RAN, RANBP1, RANBP2, RANGAP1, RAP1B, RAP2B, RAP2C, RARS1, RBBP4, RBBP7, RBM10, RBM12B, RBM14, RBM15, RBM17, RBM25, RBM28, RBM39, RBM4, RBM42, RBM45, RBM8A, RBMX, RCC1, RCC2, RCN1, RDX, RECQL, RFC1, RFC2, RFC3, RFC4, RFC5, RFLNB, RGL3, RHOC, RHOG, RMI1, RNASEH1, RNH1, RNPS1, RP2, RPA1, RPA2, RPA3, RPL10, RPL10A, RPL15, RPL17, RPL18A, RPL22, RPL23, RPL23A, RPL24, RPL26, RPL30, RPL32, RPL34, RPL35A, RPL36A, RPL37A, RPL5, RPL6, RPL7L1, RPL9, RPN1, RPRD1B, RPS10, RPS11, RPS12, RPS13, RPS14, RPS15, RPS15A, RPS16, RPS17, RPS18, RPS19, RPS2, RPS20, RPS21, RPS23, RPS24, RPS26, RPS27, RPS27A, RPS4X, RPS5, RPS6KA2, RPS7, RPS9, RPSA, RRAGC, RRAS2, RRBP1, RRP1, RRP12, RRP1B, RRP9, RSL1D1, RSPRY1, RTCB, RTRAF, RUVBL1, RUVBL2, S100A11, S100A4, SAC3D1, SACK1H, SAFB, SAFB2, SAP18, SARNP, SART1, SBDS, SCRIB, SDC1, SDCBP, SEC13, SEH1L, SEMA3A, SEMA3C, SERBP1, SERPINC1, SF1, SF3A1, SF3A2, SF3B1, SF3B2, SF3B3, SF3B4, SF3B6, SFPQ, SFSWAP, SH3BGRL3, SHCBP1, SIPA1, SIPA1L1, SIPA1L3, SKIC8, SKP1, SLC25A3, SLC25A5, SLC25A6, SLTM, SMARCA1, SMARCA5, SMARCAL1, SMC3, SMC4, SMCHD1, SMU1, SNAP23, SND1, SNRNP200, SNRNP27, SNRNP40, SNRNP70, SNRPA, SNRPB, SNRPB2, SNRPC, SNRPD1, SNRPD2, SNRPD3, SNRPF, SNTB2, SNU13, SNW1, SNX3, SON, SPATS2L, SPECC1, SPECC1L, SPTAN1, SPTBN1, SPTBN2, SQSTM1, SRGAP2, SRP14, SRP9, SRPK1, SRRM1, SRRM2, SRRT, SRSF1, SRSF10, SRSF11, SRSF3, SRSF4, SRSF5, SRSF6, SRSF7, SRSF9, SSB, SSBP1, SSH1, SSH2, STAMBPL1, STAT3, STAU1, STIP1, STK26, STRAP, SUGP2, SUMO1, SUMO2, SUN1, SUPT16H, SUPT5H, SUPT6H, SVIL, SYNCRIP, SYNM, TAF15, TARDBP, TAX1BP1, TAX1BP3, TBL2, TBL3, TCERG1, TCOF1, TCP1, TEAD1, TECR, TERF2, TERF2IP, TF, TFAM, TFCP2, TFPI, TFRC, TGM2, THOC1, THOC2, THOC3, THOC5, THRAP3, TIAL1, TJP1, TLN1, TMOD3, TMPO, TNPO1, TNS3, TOE1, TOLLIP, TOP1, TOP2A, TOP2B, TOP3A, TOX4, TP53, TPM3, TPR, TPRN, TPT1, TRA2A, TRA2B, TRAP1, TREX1, TRIM25, TRIM27, TRIM28, TRIP12, TRIP13, TRMT112, TSLIG3A, TSLIG3B, TSR1, TTN, TUBA1B, TUBA1C, TUBAL3, TUBB, TUBB2A, TUBB3, TUBB4B, TUBB6, TUFM, TWF1, TWF2, TXNDC5, TXNL1, TXNL4A, U2AF1, U2AF2, U2SURP, UACA, UAP1, UBA1, UBAP2L, UBE2I, UBP1, UBTD1, UBTF, UGGT1, UHRF1, ULBP3, UPF1, URB1, USP10, USP14, USP39, USP6NL, USP7, UTP25, UTP4, UTRN, VANGL1, VAPB, VARS1, VASP, VCP, VIM, VPS35, VPS4A, VPS4B, VRK1, VTA1, WARS1, WBP11, WDR1, WDR33, WDR5, WDR55, WDR82, XPC, XPR1, XRCC1, XRCC4, XRCC5, XRCC6, XRN2, YARS1, YBX1, YBX3, YES1, YLPM1, YTHDF1, YTHDF2, YWHAB, YWHAE, YWHAG, YWHAH, YWHAQ, YWHAZ, ZC3H11A, ZC3H14, ZC3H18, ZC3HAV1, ZDHHC5, ZFR, ZNF326, ZNF638
